Paper: PMC4072622
Source: Rummagene, which extracts columns of genes from supplementary tables. Genes are given as human symbols even where the study used another organism, and not in the table's order.

Column: 1476-4598-13-131.nxml--GENE_ID
Caption: We found that **1**  Summary of RNA-seq results showing differentially expressed genes of R cells compared to E cellsTNS4CLDN2ALDH3A1AKR1B10GJB2CXCL5NQO1SRXN1BMP4PPIFKLK6DDIT4ALDOCPNRC1TXNRD1CKBH1F0ZNF581PRR15HLA-EPCK2
Genes (20): AKR1B10 ALDH3A1 ALDOC BMP4 CKB CLDN2 CXCL5 DDIT4 GJB2 H1-0 HLA-E KLK6 NQO1 PCK2 PNRC1 PPIF PPP1R15A TNS4 TXNRD1 ZNF581

Column: 1476-4598-13-131.nxml--GENE
Genes (21): AKR1B10 ALDH3A1 ALDOC BMP4 CKB CLDN2 CXCL5 DDIT4 GJB2 H1-0 HLA-E KLK6 NQO1 PCK2 PNRC1 PPIF PRR15 SRXN1 TNS4 TXNRD1 ZNF581
